Paper: PMC2725145
Gene lists read by software from the paper's tables and supplementary files (Rummagene). Names were converted to human gene symbols, whatever the organism studied; row order is not kept.

Column: 1471-2164-10-343-S3.xls-Additional_Table_3-Unnamed_6
Caption: of Tuba1c and Tuba8 mRNAs compared to wild-type MEFs (Figure 2A) [see Additional file **3**]  Additional file 3Tubulin isotype mouse versus human nomenclature and antibody specificities. Tubulin isotypes for α- and β-tubulins are listed with accession numbers, current gene name, old gene name, new classification scheme (Group for α-tubulin, Class for β-tubulins), C-terminal sequences of each, and antibodies that recognize those sequences if known  Click here for file
Genes (17): TUBA1A, TUBA1B, TUBA1C, TUBA3C, TUBA3D, TUBA3E, TUBA4A, TUBA4B, TUBA8, TUBAL3, TUBB, TUBB1, TUBB2A, TUBB2B, TUBB3, TUBB4B, TUBB6
